Source: Rummagene, which extracts columns of genes from supplementary tables. Genes are given as human symbols even where the study used another organism, and not in the table's order.

Genes (9): GZMB, CD19, CD8A, CD68, CD58, CD4, CD2, GZMA, NCAM1
Column: pnas.2409274121.sapp.pdf-25-CD2

Genes (2019): SOX4, CD38, PTPN6, MASP1, IL11, IK, TREM1, TBK1, AKT2, TPBG, STMN1, BCKDK, FZD9, MOB3C, EFNA4, EN1, THEM6, ITK, HSPB1, PDE4B, CTSD, SOAT1, PTH1R, CDK5R1, ALPK2, IL26, UTY, HDAC5, SFRP4, TNFSF10, CCL4, ADCK5, VTN, DAAM1, IL32, CRABP2, BMP8B, PAPSS2, CDC25A, BTK, ITGB3, ASPM, NGFR, CCR1, PRKRA, FSHB, AKAP14, CFH, PPARG, EPHX2, IFNE, DBF4, CAT, MAP3K9, MAP2K3, PTH, UTF1, DDR2, GDF5, TBX5, CASP1, NR3C1, HSPA1L, LDLR, ACTA2, POU5F1, NRG1, FGR, PMEPA1, PDPK1, ACTC1, MADD, APOB, PTN, BLK, RBBP8, FOXP3, MLKL, CXCR2, TPRKB, FAM3D, BMP1, PDXK, AR, SPN, MNX1, PKDCC, SELL, IL25, CACNB2, EPHA2, CAMK1, PIAS2, MUSK, RFK, ERBB2, TRIB2, DGKE, RIPK2, RP9, F2R, PTK2, RBP1, KAT2B, YWHAB, THY1, WNK1, HTR2B, GNE, PCNA, STYXL1, BIRC3, CDKL1, ACVR2B, HDAC1, SIT1, PIK3C3, PRKAG2, FZD6, ADK, EPHB3, PTGES, UCKL1, CCNA1, AHR, PACSIN2, SH2B2, FAM3B, IL1R1, FOS, PHKG2, INSRR, TNFRSF18, CCL17, TKFC, MKI67, MASTL, AOAH, STK36, NR4A2, DAGLA, RPS6KA4, STRADA, NANOG, MEFV, INSR, EIF2AK3, NFATC4, C3AR1, TF, PSMC4, BAIAP2L1, HSP90AA1, NDST1, PAX6, PANK1, BMPR1B, DIO3, PDHX, IL3, PFKM, PGF, MGLL, BCL2, IFIH1, SLIT2, GNAS, IFNAR2, AKAP1, FGF4, STRA6, CD19, IFNB1, LAMC1, WNT6, CCR4, BMP5, AKAP3, NFKB2, CSF2RB, HIPK1, DOK1, TK1, CHKB, C17orf75, CALCA, CINP, FGF7, DOK4, TRAF6, AK1, SCYL2, DUSP6, FGFR2, AGAP2, ZNF771, DICER1, GHSR, PIK3AP1, TAT, NME1, STYK1, CIT, PPP2CA, FLT4, GDF3, EPHB1, FES, HAT1, IFITM2, GEM, TSSK3, ANXA3, MAP3K19, MEF2C, PIK3R1, TRPV1, MEIS1, EGFR, ADORA1, ATR, WNT2, RCSD1, IFNA16, EFNA2, TAB3, KIF13B, LRRK2, CDK4, AMHR2, WNT11, ABCB6, PACSIN1, MCFD2, EDNRB, ITGB6, CR1, ALDH1A1, CSF1R, CCL22, IL4R, PTCH1, GCK, PFKFB2, PRKX, KLK15, MAP2K4, SPG21, BCL6, MAPK13, PYCARD, WNT4, DOLK, GALK2, SFRP2, CD44, CD2, PSTK, IGF2BP2, HMBS, MAPK15, TNFSF13, IFNGR1, PIK3CA, TGFBI, BCHE, PFKFB1, SH2B1, MYL6, CCR5, ULK4, TBP, CTNNBIP1, NMRK1, PAPSS1, DCAKD, CD274, MAP3K5, VIP, PIK3R5, IP6K3, PRPS1, IL36B, POLR2A, BAX, MPL, DIAPH2, FZD7, VWF, PRKAB2, IRAK4, EGF, CCR8, ELK1, STAT2, NRAS, IP6K1, VRK3, AOC3, JAKMIP2, CD55, USF1, PIP4K2A, IFITM1, MYC, CXCL6, TNFRSF9, TGFB3, DYRK1A, INPP5K, CXCL3, IAPP, CKM, PPP2R1A, HSPD1, WNK3, TLE2, SIK1, IL1RAP, STAB1, CDK2AP1, C7, HOXA1, PLK3, CALCR, IL10, LRP8, ALPK3, NR2E1, HAVCR2, NKD1, PACSIN3, EPHA5, TRIO, RBM4, DUSP22, IGF1R, SPAG9, YWHAE, IL17RA, CDKN1B, CDK3, CNKSR1, LY86, CDK5R2, CDK7, RIOK2, IRAK1BP1, IL18BP, YES1, LMOD1, BAD, TNFRSF10A, MAP3K15, RBP2, NAIP, RHO, EXOSC10, PKN3, ISL1, FZD4, CLEC3B, GRK6, CACNA2D1, PSME3, DAPK2, CKS2, FOSB, PREB, TPPP, KRAS, EIF2AK1, NEUROG1, TAS2R13, NME6, NFKB1, STK16, TSSK4, CDK16, CADM1, HK1, IL24, IL7R, TNFRSF10B, PFKFB3, IL31RA, IFNGR2, CEBPB, OSR1, CCL28, GYS1, SP1, HBB, AKAP6, DOK5, CXCL9, CAMKV, PRKCI, RELA, FER, LEP, GUSB, CFHR1, CFTR, CRIPTO, CLK2, STK17B, HTT, PLAT, CKB, NUCKS1, AURKAIP1, CDK1, GCM1, ARHGAP26, SHH, TSKS, NRIP1, C1QB, LRP6, GALR2, CSNK1A1L, LHCGR, AXL, AAK1, GFAP, BHLHE22, NAB2, PDK1, DYM, FN3K, PRR16, PGK1, CAMKK1, DYRK4, PLCD1, CHRNA7, SOCS2, ABCG2, OPRD1, ORM2, INHBE, PIP5K1A, PLA2G2D, IGF1, AKAP8, NADK, GPI, MMP7, APOA1, E2F1, NLRP3, SMURF1, SOD1, CD34, MAP3K7, CAMK1G, FOXD3, FASTKD3, INHA, COASY, ZNF675, IFNAR1, GALNS, DHFR, FPR2, IRF3, MDM2, REL, CD59, FADD, NEK5, MTHFR, PAK2, BDKRB2, PRKAR1A, PAX4, PIK3R2, F5, SYCP3, TRIM13, AK2, CDKL4, EPHA1, STK26, RTEL1, TYRO3, PFKL, PFKFB4, PTK2B, DGKQ, FRZB, LUC7L2, MITF, IL20, DDIT3, APCS, LYN, EPHA7, MAPK14, PANK2, ZMYM2, CDX2, MAP3K21, PLA2G5, EPHA8, FASLG, CASP9, CDK8, CLEC3A, DUOX2, HBEGF, TBXT, HDAC9, IL18, AK3, FZD2, ERMAP, LATS2, PTGS1, COL3A1, WNT3, SIGLEC1, CCN1, LTB4R2, BRSK1, AHSG, RPS6KL1, TSLP, GDF7, SMAD4, ICOS, CYBB, MMP14, SOX9, MYLK2, CCL1, CMTM6, PRKAR2B, COX8A, CCNH, CDKN2A, GAL, C3, NMI, GRB7, CSNK2B, PES1, CHKA, BUB1B, TGFBRAP1, FZD5, DMD, DUSP9, MPP1, EFNA3, FGF5, TLK1, ZC3HC1, PRKAG3, PRKCQ, IRAK3, AIF1, GATA6, PLA2G7, PPP3CA, CASK, NOG, RPS6KA1, PLCB4, COQ8B, CAMK2D, IL23R, PIK3C2B, FCSK, FOXO1, C1QC, POP4, CAMK4, CASR, CSNK1G2, PRKAA2, CXCR6, JUNB, BMP7, GRB10, RAC1, ERBB4, IPO8, TRRAP, IL17B, SOS1, CP, HMOX1, PLK2, F9, ADIPOQ, TNFSF18, DLGAP1, ADORA2A, STK17A, CDK17, CKMT2, IL2RG, PDE4A, CD1A, RAF1, TLR5, PRKCB, VDR, ARRB1, MAPK6, CRHR1, SIVA1, PIP5K1C, CTF1, GRIN2A, NOTCH2, IL1A, HEXA, FZD8, FANCB, PDGFB, SOCS4, CDK20, CSF1, PRKACA, RPS6KC1, IGF2, IP6K2, FGF12, PRKG1, SMAD1, SSTR2, CACNB4, MAPK12, MKNK2, DUSP4, IL4, HGF, KLKB1, IL2RA, APC, CCL27, IFNA8, HIPK2, MOB1A, NME5, ADCY5, TH, IRF7, GPX1, DYRK2, EP300, RPS6KB1, OAZ1, DAPK3, IL27RA, MCAT, DNAH8, DLG1, IL1B, MBL2, TNC, SMAD5, CRKL, TCF7L1, FOXN1, MDK, RPS6KA6, FCGRT, GRM1, CD180, TNFSF15, NGF, CCND3, TERT, JAK1, CMTM4, CTSG, AMELX, NME4, BMP2K, NTRK3, CRP, HINT1, HSPG2, RNASEL, DNMT3B, ALAS1, CEBPA, CSNK1G3, DGKH, PODXL, CRHR2, SLPI, CDK5, WT1, SOCS3, FLT3LG, IL37, TBXAS1, TPO, PDX1, PRKAR1B, SPARC, SERPINA1, GRN, NME7, LEFTY1, PRKACG, TRIM24, CD82, CXCL13, CDC42BPB, NOD1, IL12RB2, PRPSAP2, CDC42BPA, IL33R, NUAK2, MAST1, CALM2, MAP3K20, CD177, BAMBI, CD83, SAA4, GADD45A, PIGS, PAK1, TSSK6, IGFBP3, PIK3CG, TREM2, TP53I3, CD79A, BRCA1, NRK, ETS2, COL1A2, RGS2, PICK1, CTNNB1, MAGI2, SIK3, EFNB3, BRSK2, GTF2I, NOD2, WNK4, PKD1, HINT2, TIMP3, IRF1, NEU1, FRK, STAT3, MST1R, PDK4, BGLAP, ID2, STK4, HLA-E, GUCY2F, MAPK8, IFNK, MELK, TYROBP, MERTK, STUB1, ADA, CTLA4, PMAIP1, CDK18, PTGFR, DGKG, GYPA, CKLF, PSRC1, PCYT1A, CLK1, MAP2K7, TIE1, TCF7, IL10RB, PORCN, MYO3A, HNF1A, PKIB, IFNA5, FASTK, NT5E, ROR2, CXCL5, SRF, EREG, IL33, VPS45, CLCF1, CDC42SE2, STK31, MYO5A, EIF2B1, PSKH2, TOLLIP, CSK, TNIK, MAP3K2, NR6A1, CIB1, FGFR1, PDPN, CDK13, MYH14, NELFCD, CDK19, DAPK1, DSG3, IGFBP4, NEK8, MMP25, CTBP2, STK32A, PROK2, IL2RB, GBX2, MTTP, PLCB3, SKAP1, DDR1, SARM1, WASL, DUSP1, WNT9A, CERT1, IL12A, CREM, IFNW1, SOCS5, CD40, GCKR, CLEC12A, CCL19, SH3PXD2A, EPHA10, TTBK1, TNK1, ICOSLG, MAPK7, ENO2, KDR, PER1, NFX1, DPPA5, TPD52L3, STRADB, MYO3B, CDK12, VEGFA, PTK6, NEK6, DUSP19, LIN28A, TMED4, PDGFRA, AK5, LHX5, XCR1, LCK, TP53RK, LTC4S, ELP1, WDR83, CFI, CDIP1, IL21R, BRAF, MMP10, NRGN, PRKCD, WNT7A, RPRD1A, STK25, NUP85, INS, RBM24, DUOX1, HLA-C, INHBA, EZH2, IL36A, FN1, CDKL5, MOS, STK11, ITPKA, PSMD1, PECAM1, CCN5, PRDX6, ARF1, HSPB8, XCL1, SMAD2, ALOX5, P2RX7, FPR1, GCG, GDF9, TNFRSF4, GLYCTK, SPRED1, MARK3, PDE4C, STAT5A, ANKK1, PDGFRB, ALK, ERCC8, CRLF1, CST3, TTK, CDK2, CCND2, CD200, CDK9, SRP72, PRKDC, AKAP4, VIM, SLIT3, AXIN1, KRT19, IL22RA1, KITLG, DCLK2, AKAP12, S100A6, TGM2, NEK3, HAS2, LBR, MAP3K10, XPC, CREBBP, CMTM3, CXCL11, ADRB1, HSP90AB1, NCK2, CDH1, ACVR2A, NUMB, NOS2, ITPK1, STRAP, ACKR1, GREB1, ELN, TYMP, PTK7, BMP10, WEE1, DTYMK, CYP19A1, PRKD1, C1QA, CCL18, PRKG2, CRH, GRK5, PIK3CB, CHST4, MBP, CSNK2A1, SLC25A5, GLMN, VRK1, UBC, CD300A, IL17RB, CDKN2D, TNNI3K, CCL25, PCGF1, BEGAIN, BRIX1, GAK, CAMK2G, SHPK, CD8A, GABRB3, ABCD1, LIFR, MAPK1, VEGFC, F2RL1, ARSH, GDF2, GNL3, PROM1, MUC4, CSPG4, CAMKK2, ANXA1, IL23A, PTGDR, CD46, DCLK1, CMPK1, TAC1, SCYL3, ENG, CCND1, AGK, CSNK2A2, CAMK2N1, CDK6, CCL20, ABI2, NPC1, IL22, CCL16, MAP3K11, SPHK2, EPHB6, CKS1B, NPR2, HASPIN, FUT4, CXCL8, SLC7A5, PSKH1, TANK, CCNA2, KRT7, PRKACB, ORM1, GDF6, NEK7, CFLAR, AKAP8L, OBSCN, MYB, HKDC1, A2M, CLEC11A, ADM, MAP4K5, AZU1, C4BPA, ROS1, DDX3Y, SYP, GUK1, BRD2, DGKI, F8, CD86, FGF10, PAPOLA, CHEK1, VCAM1, TAS2R14, IL17A, TRAP1, NR2E3, STK3, CHST2, DUOXA1, ALOX15, FASTKD1, TLR4, MMP9, IL9, STK32C, EOMES, EEF1A1, BMP4, PENK, KLRG1, FASTKD2, INHBB, PRKCZ, PIWIL2, ITGB5, LRP5, IL6, BANK1, TLR3, HUNK, BMP8A, FABP4, WWTR1, GC, AKAP11, YAP1, DIMT1, BMP2, RB1CC1, MAPKAPK2, RIF1, CS, PDE4D, ID1, MAPK8IP3, SRPK2, OAS1, RUNX1, IRS1, SPRED2, CNKSR2, WNT3A, CCR9, ATM, CXCR1, CDKN2C, EPHB2, LEFTY2, PRKCSH, MRPL19, CALCRL, CCL7, CSNK1D, TAOK1, TRIM25, CHUK, SMURF2, GREM2, MYD88, F3, TRPM7, HTR3A, IL12RB1, LAMA1, AMH, TFCP2L1, ROCK2, DGKD, IL17F, PRKAA1, UBE2D2, CALB1, STK40, AKT1, YWHAZ, KHK, LMNA, PI4KB, PTPN1, SCGB1A1, NODAL, NFYA, RPS6KA2, IKBKG, NLRP12, DNTT, TXLNA, SCYL1, IL15RA, ISG15, CNTRL, MOB3B, THAP12, IFNL2, KLK14, SEMA3A, SELPLG, SDHA, TEK, SFRP1, ALCAM, KCNA5, MMP1, RIOK1, VENTX, ITGA4, STK11IP, EPOR, MAP2K1, IL1RN, NLK, RETN, ITGB1, TIMP2, EPO, ITCH, CNTFR, NEK11, NFRKB, APRT, ICAM1, PARP1, ETNK2, ATP5F1B, IL5, DCN, PRKAG1, PLP2, GIPR, PLA2G2E, KLK1, MAP3K4, BCL10, PHGDH, SGK3, IL1R2, PPM1F, BLNK, BMP6, EIF4B, TRIM27, CD70, DNAJC3, PGK2, IKBKB, PLAGL2, ALOX5AP, B2M, NOTCH1, CD93, TLK2, DGKA, LATS1, NTRK2, SRPK1, PDK2, TRAF3IP3, DGKK, GPX4, ELF1, LIMK2, PIWIL1, POMK, TGFBR2, GDF10, RFX4, NCAM1, PROCR, NFAM1, CREB1, AKAP13, PKLR, DNAJC8, SERPING1, EFNB1, MAP4K4, KRT20, STK39, CX3CR1, LPAR1, IL7, SPI1, WIF1, APP, ABCF1, EIF4G1, CXCR4, TNFSF4, ITGAL, AKT3, MAPK3, PASK, MT-ATP6, TLE1, AGTR2, SH3KBP1, ERBIN, C5, PIM2, PKM, ALDH3A1, CDKL2, TEC, FGF6, LAMB1, FHIT, MARCKS, ZFHX3, DGKB, PAK6, IGBP1, SCUBE1, SRD5A1, EIF4E, CCR7, LTF, BRD4, RET, CLK4, KLK2, HK2, GIT1, IL2, CD164, CCL21, ITPKB, SLURP1, PTF1A, EIF2AK2, IL6ST, S100A8, CD5, TAB1, PEBP1, AKAP5, ADCK1, STS, HSPA4, HIPK4, WNT16, ANGPT2, RIGI, OLIG2, TSSK1B, VEGFD, SERPINA3, GHR, BABAM2, SMG1, PIK3R3, PLG, CAVIN3, MOB1B, AKAP10, CX3CL1, WNT1, TEX14, FLT1, GRK2, KNG1, TRPM6, IL12B, PPIC, TGFB2, CCNB2, NR2C2, MTX1, MPO, RHOA, DRD2, IL18R1, STK10, CXCL10, TNFSF14, NES, CD4, FASN, CDC7, MAP4K3, MAPK8IP1, NOVA2, PBK, SDCBP, LIMK1, C8B, AK7, ATF1, SECTM1, TTBK2, GAS1, LMTK2, GSK3A, PIK3IP1, PHKA2, MAP4K1, PMVK, NAMPT, RHOU, PCK2, PLCG2, CGA, PRP4K, GRK3, ILKAP, EPHA3, PRKCH, SFTPD, CIB2, SYK, MAPK10, LTBP4, POU2AF1, MMP13, CARD18, XPA, LTK, RYR1, STAT1, CXXC4, CDX1, LY75, CDH5, CSNK1A1, SLAIN1, ZNF521, ULK3, MSN, DUSP14, ELF3, TFRC, CCNB1, DGUOK, FZD3, GPR17, CCN2, GJA1, KLK3, NR1H2, C1R, FAS, PIP4K2C, REG3G, RPS17, NFATC3, CD40LG, SOX2, CCL2, TWF2, L1CAM, MET, FZD1, DES, SLC44A2, HCK, ITPKC, NRBP2, IL21, DLG3, SLC20A1, PIKFYVE, MAPKAP1, CXCL14, EEF2K, FRAT1, GJD2, TESK2, ELF4, PLCG1, SGK1, PLK1, CCDC6, AURKC, MMRN1, SELENOS, EFNA5, BMP15, AREG, MARK1, F2, MMP3, JAKMIP1, EIF4EBP1, IL36G, GATA3, WNK2, APOL2, NEK2, SELE, CCRL2, PITX2, PDK3, NPR1, TLR10, ADRA1D, ALB, RHEB, HSPA5, PRKCA, CNKSR3, CERK, MALT1, PPIA, NUAK1, PHKG1, DST, IL15, LRRK1, ITGAX, DYRK1B, ASB9, STK38L, CALM1, S100G, GDF11, FUT1, TGFBR3, ADPGK, IKBKE, TLR1, BMPR2, PTCH2, NFE2L1, RPLP0, SFN, PC, MAPKAPK5, PKN2, NOX4, PRDX5, GAPDHS, CXCR3, EFNB2, HK3, ACTR2, MTOR, ACE, CSN2, STAP2, TNFRSF14, ITGB2, S100A12, ESX1, HCST, TNFRSF19, GATA1, ADRB2, PHKB, CAMP, TRIM33, PFKP, SPHK1, TSC1, C6, TNFRSF11B, CD33, TNFSF8, ARAF, FBXW2, RPL37A, CDKN1C, SNRK, PAFAH1B1, NRBP1, GUCY2C, NTRK1, PTGS2, SST, ELANE, PPARA, RYK, BCL9, SALL1, TBCC, DCK, PRKD2, IFNA6, AURKA, LEF1, ABL1, CMTM2, GDF15, CDK14, AFP, PTEN, SHC1, LIF, NR5A2, CD74, SCTR, EFNA1, PKN1, AIMP1, CSF2, DKK1, FYN, ADCY10, TAOK3, NPY, MAP3K3, BRDT, CCL5, KALRN, IFI44, TWIST1, WSB1, DLG2, OSM, CD48, TNFAIP3, ZFP42, MAP3K14, PRG2, SAAL1, ATN1, MRPL58, TICRR, ROCK1, CER1, TGFB1I1, ROR1, OLR1, TRADD, MMP2, IFNA4, JUN, ODC1, KAT6A, MATK, RRBP1, MYOD1, JARID2, TACR1, IRAG1, CAMK2N2, MAPK9, CCL24, HSD11B1, WNT5B, CD163, TGFA, LEPR, SDS, KRT1, RBKS, CASP3, BMPR1A, IL3RA, GPR68, PIK3R4, ACVR1, PPBP, IL19, JAK2, HIF1A, CASC3, TBCK, ACTB, HSPA1A, JAK3, CCR6, BCR, TGFBR1, IPMK, KIT, UBE2N, GRM7, BRD3, FGFR4, IRF6, TNFSF9, HRH1, RUNX2, ZMYND8, LTBP1, ANPEP, PI4K2A, TNFSF11, LTA4H, CMTM1, TAF9, CALR, XYLB, NIN, SOX17, GIT2, IL27, PGR, EBI3, ITGAV, SENP2, MAP2K2, PRKAB1, HHIP, SIGIRR, HLA-A, MKNK1, NDRG1, CAMK2B, ADCK2, TG, CCR3, CD80, NCR3, ATF2, BIRC2, TPK1, PKMYT1, EDN1, DVL1, PXK, DHDDS, IL36R, IFNL1, CXCL2, FGF1, CMTM5, MOB3A, GRB2, NCK1, GBP1, CFD, DMPK, TYK2, ACVRL1, ERBB3, MAP2K6, BMX, BCL2L1, TNK2, PIK3CD, TMSB4Y, COL1A1, BUB1, AFAP1L2, LRGUK, AKIP1, TESK1, ERN2, BDKRB1, DYRK3, SPINT2, MAPK11, TMPRSS15, NR3C2, BMI1, DBF4B, ARID3A, SKP2, PLK4, GTF3A, TAOK2, CDKN1A, STAT4, ACVR1B, STAT5B, RPS6KB2, HOXB4, ACVR1C, ABR, PRTN3, MCAM, TGIF1, WNT5A, GRM4, NFKBIA, RCAN1, NOX1, CD27, IFNG, CDADC1, TEAD1, THBS1, TIMP1, HGS, RELB, DVL2, NME3, TNF, MAPK8IP2, ZFP36, NPM1, LAMTOR3, TLR2, MEN1, IL22RA2, CNN1, NR0B1, TNFAIP6, HPRT1, S100B, IL18RAP, LTB4R, PYGO1, CCN4, TNFRSF25, ERVW-1, FGF2, IL13, CUL1, DOK7, PIK3C2G, PIP5KL1, IFNA1, PANK3, NF1, UCK2, NFKBIL1, CSNK1E, IRAK1, C4BPB, KDM5A, B4GALT1, BCL2A1, RASA1, YWHAH, NPPA, CCL13, EDARADD, ITGA2B, MAPKAPK3, KSR1, PNKP, PTPN11, PLCB2, MAP2K5, VEGFB, LAMC2, PTPRC, MVK, GSC, BMPER, IRAK2, ATF3, LBP, PAK3, WNT8A, PI4KA, BMP3, IL13RA2, TJP2, TNFRSF1A, PIAS1, CAMK1D, STK35, IL10RA, PPP1R15A, RBL2, HOXB1, SOD2, EGR1, PRLR, EPHA4, FST, CAMK2A, CMKLR1, CDO1, PKIA, TCL1A, HDAC4, MAP3K12, DGKZ, G6PD, NHERF1, RPS6KA3, IL5RA, PKIG, ESR1, C9, SRPK3, ZMYND15, CILK1, CHRM1, LILRB1, ADGRB1, MECOM, S100A9, HP, GAPDH, LTBR, RPL30, CCNE1, TLR6, CDKN3, GNAI1, SRC, MME, PLA2G4C, C8A, PXMP2, IL1RAPL2, CDK15, HBZ, SCGB3A1, AURKB, PANK4, PRKD3, CYP26B1, AGTR1, CRK, PAH, STAT6, CDKN2B, RIPK1, MARK4, ERN1, GSK3B, SLC17A5, SKP1, JAG1, SBK1, CLU, TP53, PHKA1, CLK3, ELK4, CCL26, STK33, SMAD3, PYDC1, SLIT1, ATRN, AKAP7, RIPK3, PARP4, PTX3, TNFSF12, NAGK, NUDT6, IFNA2, GKAP1, IL6R, COL2A1, TUBB, WHR1, APOA4, LTBP2, EAF2, AKAP9, ALDH18A1, ETNK1, TNFRSF11A, TPST1, BCL3, MC2R, PPP1R3A, PLAU, RIOK3, ULK2, IL9R, NEK4, ITGB7, PIP5K1B, IL17D, STK24, DRD1, COQ8A, RERE, PIK3C2A, IL16, CSNK1G1, ANXA5, WRN, C1S, CFP, CCL8, GCGR, FOXA2, CSF3, LTA, CCL11, EDA2R, ALPK1, APOE, JUND, CHGA, YY1, NEUROD1, CFHR5, PRKCE, LDHA, REST, IFNA7, PTPN22, KNDC1, ESS2, TIRAP, ILK, SERPINE1, PRKAR2A, CROT, CD1D, PCK1, PRPS2, PLAUR, HIPK3, MAST2, EPHB4, RPS6KA5, MAGI3, HSF1, CTBP1, BIRC5, TRIM28, VCL, PTGIS, SOCS1, TNFSF13B, LPAR2, FKBP1A, CR2, DUSP10, PINK1, MYLK, CD9, C8G, SIK2, CCN6, FASTKD5, STK32B, IPPK, IL36RN, RNF138, LTB, DCX, PUM1, ATP23, EGR3, SLC4A1, WNT7B, IL17C, TLR7, DECR1, CDKL3, CYP4F11, MYF5, MAP3K13, RB1, AGT, DDX4, MAP3K6, ARSA, UCP1, TNFRSF1B, PI4K2B, FLT3, ABCB1, HLA-DRB5
Column: pnas.2409274121.sd03.xlsx-BR-Unnamed_1

Genes (586): PTF1A, LMNA, JARID2, NR1H2, SPI1, PDGFRB, XPA, UTF1, NR3C1, RUNX2, CDKN1B, PECAM1, HMOX1, ATN1, CD200, SOX2, STMN1, LBP, EDNRB, FGF5, ITGAL, ROS1, HOXB4, MBL2, CDK4, MTHFR, LEFTY2, SYCP3, ADCY10, VDR, SPRED1, LAMB1, CSF3, MMP13, IL10, JAG1, CP, ITGA4, NODAL, LIN28A, IFI44, ESR1, MYF5, KDR, ALDH3A1, MTX1, IGF2, ZFP42, CD38, HSD11B1, TAC1, PTGS2, SHH, NR6A1, ESX1, PSRC1, IL11, ABCG2, BMP7, CCN2, ARSA, CD86, NEU1, TNFSF11, LEFTY1, HLA-E, GDF7, TNF, MMP1, PTPRC, UBE2D2, CCL2, CD40LG, PTPN11, GTF3A, THY1, RASA1, MAP2K1, TERT, MCFD2, HLA-C, MMP2, HAS2, NANOG, TBXT, ITGA2B, SLIT2, DDX3Y, DDX4, CDK1, MEN1, MAPK8, PAX6, GDF3, HP, CD4, ACE, FGF7, APC, KNG1, KAT2B, GDF6, IL1B, NUDT6, LIFR, ZMYM2, LTB4R, CD48, ITGAX, CD44, SMAD2, DPPA5, PTK2, BGLAP, CD79A, MAP3K14, DCX, EPOR, PHGDH, VIM, KITLG, VTN, PRR16, TIMP1, SMURF1, NOD2, EDN1, ACTA2, PLAU, NOX1, CD300A, FLT3LG, BMI1, CRIPTO, IFITM1, YWHAZ, INS, SLC4A1, INHBB, NR2E3, PCGF1, RRBP1, EGFR, BMP4, ALB, CD177, MYOD1, ENG, HBB, PPIA, MMP9, NR5A2, NOG, P2RX7, BANK1, MMRN1, PC, EOMES, BCL2, MRPL58, PRKCA, COL1A1, SYP, PDGFB, GATA6, HEXA, FUT4, HSPG2, MVK, ALDH1A1, NOVA2, TFCP2L1, CD164, NUMB, CXCR1, IGF1R, LTB4R2, IAPP, MME, SMURF2, NOTCH2, SLIT3, NFKBIA, RUNX1, FLT1, IL2, ANGPT2, TAT, GDF5, WNT3A, F3, MET, HBEGF, PIK3C2A, HLA-A, NELFCD, RPLP0, TLR1, KRT1, AXIN1, ASPM, COX8A, AMELX, GAPDH, SEMA3A, HPRT1, CTSG, CCL5, DES, DST, NEUROG1, VWF, IL1RN, MBP, IL2RA, ITGB1, FOXA2, CFH, TRIM24, GALNS, DIAPH2, GPX1, GPI, GC, MARK1, DNMT3B, FZD9, BCHE, GFAP, SPRED2, SRC, SALL1, CFTR, MCAT, SOD2, GCG, EEF1A1, SRD5A1, PARP1, KDM5A, NFYA, GATA1, CS, CHRM1, THEM6, EGF, ACTC1, CXCL8, XPC, ERVW-1, SMAD3, PDHX, CD40, LHX5, LIF, CD83, PGK1, PDX1, NGF, MYC, TPO, ADORA1, SOX17, MPO, GNAI1, A2M, GNL3, CSF2, IGF2BP2, CD19, CD33, MEIS1, ACTB, EAF2, IFITM2, CD82, PPP1R3A, INHBE, IL13, CDK2, APOB, MNX1, FLT3, CDH5, LTF, F5, MYB, CASP3, AFP, FANCB, BRCA1, MPL, GAPDHS, SLAIN1, SP1, TF, SFN, PODXL, DUOXA1, GRM4, CLEC11A, APRT, PAX4, GAS1, RB1, CSPG4, MCAM, DCN, ICAM1, PPARG, AGT, DHDDS, STS, IL5, NEUROD1, BAX, ERBB2, MAPK3, FCGRT, ETS2, CDH1, NR3C2, NFKB1, PIWIL1, IGFBP3, KRT7, FOXD3, HTT, REST, BRIX1, TGFA, RTEL1, ERCC8, MAPK14, TPBG, IL6ST, WRN, ABCD1, PAH, TIMP2, CTLA4, EXOSC10, APOA1, TGFB2, NOS2, CCNA2, JAK2, HMBS, RHO, IGBP1, DECR1, ARID3A, ZNF521, RHOA, FGF10, TLR10, BHLHE22, GCM1, LMOD1, JUN, DIO3, GDF15, FAS, GATA3, CADM1, IL1A, COL1A2, SOAT1, PREB, PCYT1A, PLG, EFNB1, SDS, CRABP2, ZNF771, GUSB, CDX2, CD59, PLAGL2, FGF4, G6PD, COL2A1, CSF1, CD8A, HCK, PTPN22, DMD, IL4, IL6, DYM, VCAM1, WWTR1, FOS, PCNA, ADRA1D, FGFR1, LEP, KRT20, IPO8, L1CAM, CD34, CASP9, SHC1, ITGAV, SFTPD, F2, ERMAP, EZH2, ANXA5, KRT19, FN1, ELN, ADA, PIGS, CLEC12A, SELL, HLA-DRB5, LAMC1, CD80, MTTP, TEAD1, VCL, PSME3, HSPA1L, PSMD1, IL15, C3, FUT1, NPM1, CCRL2, NES, MDM2, NR2E1, ALK, ABCB1, GJD2, TUBB, SPINT2, HGF, ISL1, APP, SPG21, DKK1, PTH, ALCAM, EFNB2, DAGLA, ABL1, NT5E, SH3PXD2A, TGFB3, PROM1, TH, IFNG, TNFRSF10B, TBCC, CASC3, SERPINA1, HNF1A, GABRB3, NGFR, GSK3B, SOD1, TP53, HIF1A, BMP2, UTY, RAC1, ADM, KAT6A, TG, CAT, TLR6, GRB7, ITGB3, SMAD4, CD1A, KIT, IL3, STAT1, CLEC3B, VEGFA, ATM, PLAT, MAPK1, SLC25A5, SST, TCF7L1, PGF, MKI67, CDKN1A, CD9, ELF4, PIWIL2, TJP2, NPPA, SOX9, EGR3, GAL, CRKL, CD2, LBR, POU5F1, IRF6, BMP6, FASLG, MITF, HSPA4, CD55, HDAC1, CD5, AR, UBC, AKT1, FGF2, PAFAH1B1, ANPEP, FPR2, CNTRL, CD93, SLC17A5, WT1, RIF1, DHFR, GBX2, CXCR4, DNTT, NOTCH1, CLEC3A, HBZ, GJA1, ZFHX3, FPR1, F9, SFRP2, VENTX, LDLR, SLIT1, POLR2A, PTGS1, STAT3, BCL2L1, ASB9, TBP, NCAM1, TMSB4Y, DNAH8, LAMA1, APOE, GYPA, IFNA1, TIMP3, PTEN, BTK, ARSH, PIK3CG, FGF1, PIK3C2B, MMP3, FOXP3, IL7, LAMC2, SPARC, NPC1, TNFRSF11A, RFX4, HAT1, CTNNB1, GRIN2A, CLU, ABCB6, B2M, CCND1, TBX5, CFLAR, MMP14, EPO, DSG3, FHIT, MYH14, CDKN2A, TFRC, PDPN, DICER1, CEBPA, OLIG2
Column: pnas.2409274121.sd03.xlsx-SR-Unnamed_1

Genes (582): TXLNA, LTBR, ICOS, IL2, NODAL, LBP, IL3, LTA, VEGFB, LTBP4, OLR1, ITGAL, IL4R, CR1, NFATC3, APOA4, CCR3, CXCL14, SPN, CCL25, EDA2R, KLKB1, GPI, DUOX2, FLT3LG, TP53, IFNA1, ABCB1, IL10RB, MAPK1, KLRG1, AIMP1, CCL13, EGFR, GUSB, AKT1, ANXA1, MAPK14, AREG, CCR8, TWIST1, JUN, IL22RA1, XCR1, NR3C1, TACR1, GDF9, IL1RN, IFNB1, TLR5, BLNK, IL13RA2, IFNW1, SDCBP, CCL11, ALOX5, AXL, SLPI, CXCL3, CD163, IL17D, CSF2, GDF11, IL17B, CR2, C8B, SLURP1, IRAK2, CFHR1, IFNA5, VPS45, IL33, IL36RN, ZFP36, GPR17, SERPING1, NCR3, PDE4D, GDF6, TNFSF13, CCL24, PRG2, BABAM2, GAPDH, IL22, AGTR1, IL36A, IFNE, IL12B, TNFSF4, CXCL2, CXCR3, EPHX2, IL21R, TNFSF15, C1S, MYD88, SOCS1, TLR2, MASP1, IL1R2, IL12RB1, C7, C8G, CDK5, IL6R, CD86, LEPR, YWHAZ, ELANE, CCL20, EBI3, CMTM4, GHSR, TLR10, FAS, BMP4, IL36B, CMTM2, MC2R, PLA2G7, TREM2, CKLF, FOXP3, IFNG, F2RL1, GSK3B, F8, TLR7, CTF1, IL18BP, BMP3, CXCL8, FABP4, A2M, VEGFD, NRG1, TNFSF11, CCL17, CCR7, CCL16, HSPD1, IL1R1, CHST2, P2RX7, ALOX5AP, RBM4, CYBB, CCL28, PTPN6, NCAM1, FOS, NFAM1, CDO1, AZU1, CD70, LTA4H, GDF2, ACTB, CCR1, CALCA, VEGFC, HDAC9, HTR3A, PTGES, CDIP1, LIF, CCR9, BDKRB1, FPR2, IPO8, GPR68, CFI, S100B, ORM2, PRDX5, SIGIRR, GDF15, CXCL5, ITGB6, KIT, MBL2, PDE4B, CFHR5, PLCB4, IRF3, TNFSF9, IL25, CCL26, IL15, IFNA7, CMKLR1, IL2RA, SAA4, FAM3B, SECTM1, AOC3, RAC1, BDKRB2, CFP, NUP85, KLK1, CSF2RB, NFE2L1, PTEN, IL13, MGLL, IL22RA2, TSLP, NOX4, TFRC, AOAH, FGF10, TNFRSF14, TNFRSF1B, TNFSF13B, MAP2K6, TF, PRTN3, GUK1, IFNL2, PLA2G2E, IL1RAPL2, CD274, CCL27, IL2RB, RELA, CXCR1, IL18R1, CDKN1A, APOA1, CYP4F11, CX3CL1, IFNAR2, CD55, IL9, IL36R, TNFRSF11B, IL10, KLK14, BMP10, PTX3, SERPINA1, CCL18, WNT16, CCR6, IL33R, IL1A, CD180, TBXAS1, PIK3R1, KRT1, BMPR1B, PTN, STAT4, SH2B2, IL7R, C3AR1, SAAL1, PLA2G5, SOD1, LRP8, CCRL2, CCL1, IL37, HDAC4, RPLP0, CHST4, IGFBP4, CTLA4, SCGB1A1, BCL6, LY75, CD40, IFIH1, IL31RA, DUOX1, PTGS2, CCL19, IL1B, CCL8, ACKR1, MEFV, CLCF1, LEFTY1, IL12A, CER1, TNFRSF18, IFNK, IL1RAP, C6, CFD, PLP2, NOD1, LY86, IL2RG, IFNA8, PLCD1, ORM1, F2, FASLG, NAMPT, ADIPOQ, C4BPA, CCL5, BMP7, TNFSF10, TYMP, VEGFA, IL18, TRAP1, SHH, CASC3, B2M, ELF3, IFNGR2, HRH1, CD4, SOCS5, ERBB2, LTB4R, TNC, VCAM1, PRKCA, PLCG2, IL17A, BMP8A, CXCL11, IFNA6, ADRB1, IL17C, NFRKB, TNFAIP6, HPRT1, S100A9, KITLG, INS, FGF12, AFAP1L2, CXCR2, CCL21, TNFSF12, RYR1, IL18RAP, LEP, MDK, IL19, CX3CR1, IL9R, SCGB3A1, GREM2, STAT5A, CCR4, MALT1, BMP1, TNF, UBE2D2, NFATC4, ATRN, CEBPA, CMTM3, PGK1, CHRNA7, IL17RA, GPX4, TNFAIP3, ITGB2, LTC4S, INHBA, STAT1, CAMP, IL7, CLU, HGF, CMTM5, PDGFB, TNFSF18, CRH, STAT5B, TNFRSF1A, CMTM1, MAPKAPK2, TNFRSF19, ZNF675, PYCARD, CRP, IFNGR1, PROCR, CD80, RHOA, NOS2, IL10RA, LTB, CCR5, IL11, VIP, IK, IL5RA, TBP, PXMP2, TREM1, CXCL13, ALOX15, GDF3, SPRED2, CMTM6, ADRB2, TLR4, IL20, C4BPB, TRPV1, CACNB2, TNFSF14, CSF3, IL16, APCS, S100A12, PTGFR, EREG, GAL, BCL2A1, BMP2, IL6, POLR2A, C8A, CFH, NDST1, IL15RA, DNAJC8, TNFRSF4, HMBS, CRLF1, ICOSLG, TNFRSF25, C5, ADORA2A, IFNAR1, CD1D, ANXA3, CEBPB, C1R, IFNL1, STAB1, IL5, SELENOS, RCAN1, LILRB1, STAT6, CYP26B1, IL27, CD46, IL12RB2, SELE, OSM, IL17F, IL23A, PDE4A, GRN, CNTFR, PLA2G2D, HAVCR2, RETN, S100A8, KNG1, CFTR, TLR1, SIGLEC1, CXCL6, CXCR4, RBM24, TPST1, JAK1, CCL22, EPO, F3, ABCF1, BMP5, HDAC5, SERPINA3, CARD18, NLRP12, TIRAP, PLCB3, STAT3, C1QB, MMP25, APOE, CD74, GLMN, C1QC, PYDC1, SOCS2, SIVA1, LEFTY2, MUC4, INHA, CACNB4, ITGB1, KRT7, CXCR6, NFKB1, SCUBE1, PPBP, CD44, RIPK2, PTPRC, NLRP3, NMI, FPR1, IL36G, BMP6, PLA2G4C, G6PD, CACNA2D1, C9, TNFRSF9, AIF1, ITCH, IL23R, GDF10, GDF5, MAPK8, NOD2, IL6ST, F2R, CXCL10, IRF7, B4GALT1, IL24, PPIA, TGFB2, IL17RB, REG3G, IL4, CCL7, TLR3, PARP4, TNFSF8, ERBIN, NFX1, KLK15, C3, IL32, HMOX1, PTGS1, IL21, BCL10, APOL2, PDE4C, UBC, CD40LG, LTF, CSF1, PLCG1, INHBB, SPRED1, PPARG, BMP8B, CCL2, IFNA2, BMP15, XCL1, TLR6, IL27RA, TOLLIP, SLC7A5, ZMYND15, TGM2, CXCL9, AHSG, IL3RA, FN1, CASP1, PTGIS, IL26, RIGI, C1QA, IFNA4, IFNA16, FAM3D, PLCB2, PROK2
Column: pnas.2409274121.sd05.xlsx-BR_anti-CD2_vs_IgG-Unnamed_1

Paper: PMC11621750
